Gene lists read by software from the paper's tables and supplementary files (Rummagene). Names were converted to human gene symbols, whatever the organism studied; row order is not kept.

Genes (7): FGG, F2, F9, FGB, FGA, F10, F12
Column: 41467_2025_67264_MOESM5_ESM.pdf-1-Genes

Paper: PMC12727829
